Paper: PMC7341803
Gene lists read by software from the paper's tables and supplementary files (Rummagene). Names were converted to human gene symbols, whatever the organism studied; row order is not kept.

Column: 41416_2020_Article_876.nxml--Unnamed_0
Caption: Table **2**  Partial correlation coefficientsP40VTCTCCGLUT1EGFRP53Ki-67CAIXPD-L1VEGFBcl-2
Genes (8): TP53 EGFR BCL2 SLC2A1 SFXN1 VEGFA CA9 CD274

Column: 41416_2020_876_MOESM1_ESM.docx-0-Unnamed_0
Caption: visual examination of the registration. Examples are given in the Supplement Material (Supplementary Figs. **S1**)  Supplemental material
Genes (7): CD274 SLC2A1 CA9 VEGFA TP53 BCL2 EGFR
